Paper: PMC13547704
Gene lists read by software from the paper's tables and supplementary files (Rummagene). Names were converted to human gene symbols, whatever the organism studied; row order is not kept.

Column: ADVS-9999-e77543-s001.pdf-0-Gene; ADVS-13-e77543-s001.pdf-0-Gene
Genes (6): CEACAM16, OTOA, OTOG, OTOGL, TECTA, TECTB

Column: ADVS-9999-e77543-s001.pdf-2-Unnamed_0; ADVS-13-e77543-s001.pdf-2-Unnamed_0
Genes (11): BCS1L, DIS3L2, GLYR1, ITIH2, PLCB2, SLC10A2, SMARCA4, STON1, TRPV2, UBXN2B, USP3

Column: ADVS-9999-e77543-s001.pdf-3-Gene; ADVS-13-e77543-s001.pdf-3-Gene
Genes (19): ACTG1, ADGRV1, ATP6V1B1, BSND, CCDC50, CDH23, CLDN14, CLRN1, COCH, COL11A2, CRYM, DIAPH1, ESPN, ESRRB, EYA1, EYA4, GIPC3, GSDME, WHRN

Column: ADVS-9999-e77543-s001.pdf-3-Gene_1; ADVS-13-e77543-s001.pdf-3-Gene_1
Genes (16): GJB2, GJB3, GJB6, GPSM2, GRHL2, GRXCR1, HGF, ILDR1, KCNE1, KCNQ1, KCNQ4, LHFPL5, LOXHD1, LRTOMT, MARVELD2, MSRB3

Column: ADVS-9999-e77543-s001.pdf-3-Gene_2; ADVS-13-e77543-s001.pdf-3-Gene_2
Genes (18): MYH14, MYH9, MYO15A, MYO1A, MYO3A, MYO6, MYO7A, OTOA, OTOF, PCDH15, PDZD7, PJVK, POU3F4, POU4F3, PRPS1, PTPRQ, RDX, SERPINB6

Column: ADVS-9999-e77543-s001.pdf-3-Gene_3; ADVS-13-e77543-s001.pdf-3-Gene_3
Genes (16): SLC17A8, SLC26A4, SLC26A5, STRC, TECTA, TIMM8A, TJP2, TMC1, TMIE, TMPRSS3, TPRN, TRIOBP, USH1C, USH1G, USH2A, WFS1
